Paper: PMC12830731
Source: Rummagene, which extracts columns of genes from supplementary tables. Genes are given as human symbols even where the study used another organism, and not in the table's order.

Column: 41467_2025_67660_MOESM5_ESM.xlsx-Up-regulated_genes_of_Energy_Me-Unnamed_3
Genes (23): CAVIN2 STAR OGDH HTD2 SLC25A1 HPGD AKT1 TKFC TOMM20 DHRS11 LIPA STRADA MEP1B MDH2 SETMAR CNDP2 KCNN3 ELOVL4 SLC35A2 MSS51 GPT SLC2A1 ACY1

Column: 41467_2025_67660_MOESM6_ESM.xlsx-Primers-Unnamed_1
Genes (9): MT-ATP6 MT-CO1 MT-ND1 MT-ND4 MT-CO2 MT-CYB MT-ND2 MT-CO3 MT-ND5
